Paper: PMC8024915 (part 2 of 3)
Source: Rummagene, which extracts columns of genes from supplementary tables. Genes are given as human symbols even where the study used another organism, and not in the table's order.

Column: mmc7.xlsx-Supplement_Table_6-Table_S6_Analysis_of_cellular_composition_of_passage_1_culture_after_the_tumoroids_were_maintained_in_3D_matrigel_and_defined_medium_for_2_months
Genes (2135): A1BG, A2M, AAMDC, AAMP, AARS1, ABCA5, ABCC1, ABCE1, ABCF1, ABHD3, ABHD5, ABI2, ABRACL, ACAP2, ACO1, ACOT13, ACOT7, ACSL3, ACSL4, ACTA2, ACTB, ACTG1, ACTN1, ACTN4, ACTR2, ACTR3, ACYP2, ADAM10, ADAM9, ADAR, ADCY1, ADD1, ADD3, ADGRE5, ADI1, ADIRF, ADRM1, ADSS2, AEBP1, AFAP1, AFG3L2, AGO2, AGPAT3, AGR2, AGR3, AGRN, AGTRAP, AHCYL1, AHI1, AHNAK, AHR, AHSA1, AIDA, AIG1, AIMP1, AIMP2, AK2, AKAP12, AKAP9, AKR1A1, AKR1C2, AKR1C3, AKR7A2, AKT2, AKT3, ALCAM, ALDH1A1, ALDH1A3, ALDH1B1, ALDH3A1, ALDH3A2, ALDH6A1, ALG5, ALKBH7, ALPK3, AMFR, AMZ2, ANAPC11, ANAPC13, ANAPC15, ANAPC16, ANAPC5, ANGPTL4, ANKH, ANKRD10, ANKRD12, ANKRD28, ANKRD29, ANP32A, ANP32E, ANTXR1, ANTXR2, ANXA1, ANXA11, ANXA2, ANXA5, ANXA6, AP1G1, AP1S2, AP2A1, AP2M1, AP2S1, APEX1, APLP1, APLP2, APMAP, APOBEC3C, APRT, ARF5, ARF6, ARFRP1, ARHGAP18, ARHGAP22, ARHGAP29, ARHGAP35, ARHGAP5, ARHGDIA, ARHGDIB, ARHGDIG, ARID5B, ARL1, ARL2, ARL2BP, ARL4C, ARLN, ARPC1B, ARPC2, ARPC4, ARPC5, ARSG, ASAH1, ASAP1, ASAP2, ASCL1, ASH1L, ASNS, ASNSD1, ASPH, ATF3, ATF6, ATG12, ATL3, ATOX1, ATP1A1, ATP1B1, ATP1B3, ATP2A2, ATP5F1D, ATP5F1E, ATP5MC2, ATP5MC3, ATP5ME, ATP5MK, ATP6V0D1, ATP6V1B2, ATP6V1G1, ATRX, AUP1, AURKAIP1, AXL, B2M, B4GALT1, B4GALT5, B9D1, BAG3, BASP1, BBIP1, BBLN, BBX, BCAR1, BCKDK, BCL10, BCL7B, BDP1, BEND7, BEST1, BEX1, BEX2, BEX4, BEX5, BGN, BHLHE40, BICC1, BLOC1S2, BLOC1S4, BLVRA, BMERB1, BMPR2, BNIP2, BNIP3, BNIP3L, BOLA1, BOLA3, BPIFA1, BPIFB1, BPTF, BRD2, BRD4, BRI3, BST2, BTF3, BTG1, BTG2, BTG3, BUB3, BZW1, C11orf24, C11orf96, C12orf57, C12orf75, C15orf61, C18orf32, C19orf33, C19orf81, C1R, C1S, C1orf122, C1orf174, C22orf39, C2CD2, C2CD4A, C3, C8orf33, C9orf78, CA12, CA8, CADM1, CADM2, CALD1, CALM1, CALM2, CALM3, CALR, CALU, CALY, CAMK2B, CAMK2D, CAMK2N1, CAMK2N2, CAMLG, CAP1, CAPG, CAPN1, CAPN2, CAPNS1, CAPRIN1, CAPZA1, CAPZB, CARM1, CASP4, CAST, CAV1, CAV2, CAVIN1, CAVIN3, CBR1, CBX3, CCDC124, CCDC28A, CCDC43, CCDC47, CCDC50, CCDC80, CCDC85B, CCDC88A, CCK, CCL2, CCL3, CCN1, CCN2, CCND1, CCND2, CCNDBP1, CCNI, CCT2, CCT4, CCT7, CCT8, CD151, CD164, CD24, CD248, CD44, CD46, CD47, CD55, CD59, CD63, CD74, CD9, CD99, CDC16, CDC37, CDC42, CDC42BPA, CDC42EP3, CDC42EP5, CDC50A, CDCP1, CDH1, CDH11, CDH13, CDH2, CDH6, CDIP1, CDIPT, CDK16, CDK5RAP2, CDKN1A, CDKN2A, CDKN2B, CDS2, CEBPB, CEBPD, CEBPZ, CELF1, CELF4, CENPX, CEP15, CEP170, CFAP97, CFL1, CHCHD1, CHCHD10, CHD3, CHGA, CHGB, CHI3L1, CHIC2, CHMP4B, CHPF, CHST1, CHURC1, CIAO2A, CIAO2B, CIBAR1, CISD2, CITED1, CITED2, CKAP4, CKB, CLDN11, CLDN12, CLDN4, CLDND1, CLEC11A, CLIC1, CLIC4, CLIP1, CLPP, CLTB, CLU, CMC2, CMPK1, CMTM6, CMTM8, CNN2, CNN3, CNOT12, CNOT9, CNPY2, COA6, COL12A1, COL15A1, COL18A1, COL1A1, COL1A2, COL3A1, COL4A1, COL4A2, COL4A4, COL5A1, COL5A2, COL6A1, COL6A2, COL6A3, COL8A1, COMMD1, COMMD3, COMMD7, COMT, COPA, COPB1, COPS7A, COPS9, COQ10A, CORO1B, CORO2B, COX14, COX17, COX5A, COX5B, COX6A2, COX6C, COX7A1, COX7A2, COXFA4, COXFA4L2, CPD, CPE, CPEB1, CPEB4, CPLX2, CPNE3, CPQ, CPSF3, CRABP2, CRAT, CREB3L2, CREBL2, CREBRF, CREG1, CRIM1, CRIPT, CRLF1, CRTAP, CRYBG3, CSDE1, CSGALNACT2, CSNK1D, CSNK1E, CSNK2A1, CSNK2A2, CSNK2B, CSRP1, CST1, CST2, CST3, CST4, CST6, CSTB, CTBP1, CTBP2, CTDSP1, CTHRC1, CTNNA1, CTNNB1, CTNNBIP1, CTSB, CTSC, CTSD, CTSH, CTSK, CTSV, CTSZ, CUEDC1, CUEDC2, CUL4B, CUL5, CUTA, CXADR, CXCL12, CXCL8, CXXC5, CYB561, CYB5A, CYB5R1, CYB5R3, CYBA, CYBRD1, CYFIP1, CYFIP2, CYGB, CYP1B1, CYSTM1, DARS1, DBI, DBN1, DCAKD, DCBLD2, DCN, DCTN1, DCXR, DDIT3, DDR2, DDT, DDX1, DDX18, DDX21, DDX24, DDX3X, DDX52, DDX54, DDX6, DEK, DENR, DERL1, DEXI, DGKZ, DGUOK, DHCR24, DHRS3, DHRS7, DHRSX, DHX15, DHX29, DHX30, DIO2, DKK3, DLC1, DMAC2L, DMKN, DMTN, DNAJA1, DNAJB4, DNAJB9, DNAJC1, DNAJC10, DNAJC12, DNAJC15, DNAJC19, DNAJC3, DNAJC8, DNASE2, DNER, DNM1L, DOCK5, DPM3, DPP7, DPY30, DPYD, DPYSL2, DR1, DRAP1, DSEL, DSG2, DSP, DST, DSTN, DUSP3, DUSP6, DYNC1I2, DYNC1LI1, DYNLT1, EAF1, EAPP, EBNA1BP2, EBPL, ECE1, ECHDC2, ECM1, EEF1A1, EEF1A2, EEF1B2, EEF1D, EEF2, EEIG1, EFEMP1, EFEMP2, EFHD2, EFNA5, EFR3A, EGFR, EGR1, EHD2, EIF1AD, EIF1AX, EIF1B, EIF2AK2, EIF2S2, EIF3I, EIF3J, EIF3M, EIF4A1, EIF4E, EIF4EBP2, EIF4G1, EIF4G2, EIF4H, EIF5A, EIF5AL1, EIF5B, ELK3, ELL2, ELOB, EMC10, EMC6, EMILIN1, EML4, EMP1, EMP3, ENAH, ENDOD1, ENG, ENO1, ENPP4, ENSA, ENY2, EPAS1, EPCAM, EPHA2, EPN2, EPRS1, EPS8, ERGIC1, ERO1A, ERP29, ERP44, ERRFI1, ESF1, ESM1, ETFB, ETFRF1, ETHE1, ETNK1, ETS1, ETS2, ETV5, EVA1B, EVI5, EXOSC6, EXT1, EZR, F11R, F2R, F3, FABP5, FADS3, FAM107A, FAM107B, FAM114A1, FAM162A, FAM171B, FAM174A, FAM177A1, FAM20C, FAM222B, FAM3C, FAM43A, FAP, FARSB, FAU, FBL, FBLIM1, FBLN1, FBN1, FBXO2, FBXO32, FERMT2, FEZ2, FGF12, FGF13, FGF2, FGFR1, FHL1, FHL2, FHL3, FHOD1, FIBP, FICD, FJX1, FKBP10, FKBP11, FKBP1A, FKBP2, FKBP7, FLNA, FLNB, FMC1, FN1, FNDC3A, FNIP1, FNTA, FOS, FOSB, FOSL2, FOXA2, FOXC2, FOXP1, FRG1, FRMD6, FSCN1, FST, FSTL1, FTH1, FUBP1, FUCA2, FUNDC2, FUOM, FURIN, FXR1, FXYD1, FXYD6, FZD7, G3BP1, G3BP2, G6PD, GABARAP, GABARAPL2, GABRB3, GADD45A, GADD45GIP1, GALNT1, GALNT2, GALNT3, GAPDH, GATA2, GATD3, GBA1, GBE1, GCLM, GDI2, GEM, GFOD1, GFPT1, GGCT, GGT5, GHITM, GLB1, GLIPR1, GLMP, GLO1, GLRX, GLRX3, GLRX5, GLS, GLTP, GNA11, GNAI2, GNAS, GNB1, GNB2, GNG11, GNG12, GNG4, GNG5, GNL2, GNL3, GNPDA1, GNPNAT1, GNPTG, GOLGA2, GOLGA4, GPATCH11, GPRC5B, GPX3, GPX8, GRAMD2B, GRHPR, GRINA, GRK5, GRSF1, GSE1, GSN, GSTM3, GSTO1, GSTO2, GSTP1, GTF2I, GYPC, H2AJ, H2AZ1, H3-3A, H3-3B, HACD3, HADHA, HADHB, HAGH, HAPSTR1, HAS2, HAX1, HBEGF, HDAC2, HDDC2, HDDC3, HDLBP, HEBP1, HELLS, HERPUD1, HES1, HES4, HEXIM1, HIC1, HIF1A, HIGD1A, HIGD2A, HK2, HLA-B, HLA-C, HLA-E, HMGA1, HMGB1, HMGN1, HNRNPA1, HNRNPA3, HNRNPAB, HNRNPD, HNRNPDL, HNRNPH1, HNRNPH3, HNRNPK, HNRNPL, HNRNPM, HOOK3, HP1BP3, HRK, HS3ST1, HSBP1, HSPA4, HSPA8, HSPA9, HSPB1, HSPD1, HSPG2, HYI, HYOU1, IAH1, ICMT, ID3, IDS, IER2, IER3, IER5L, IFI16, IFI27L1, IFITM1, IFITM2, IFITM3, IFNAR1, IFNGR2, IFT27, IGF1R, IGF2R, IGFBP2, IGFBP3, IGFBP4, IGFBP5, IGFBP6, IGFBP7, IKBIP, IL11, IL1R1, IL32, IL6R, IL6ST, ILK, ILRUN, IMPDH2, INAFM1, INPP1, INSIG2, INSR, IPO7, IQCK, IQGAP1, IRAK1, IRF1, IRF2BPL, IRF3, IRS2, ISG15, ISLR, ITGA1, ITGA11, ITGA2, ITGAE, ITGB1, ITGB1BP1, ITGB5, ITGB6, ITGB8, ITGBL1, ITM2B, ITM2C, ITPRID2, ITPRIPL2, JAG1, JAK1, JAM3, JOSD2, JPT1, JTB, JUN, JUNB, JUND, JUP, KANK2, KANSL1, KCNE4, KCNH2, KCNK1, KCNK15, KCTD20, KDELR2, KDM2A, KHDC4, KHDRBS1, KHDRBS3, KIAA1217, KIF1A, KIF1C, KIF21A, KLF2, KLF6, KLF9, KLHL24, KLHL5, KMT5A, KNDC1, KPNA3, KPNA4, KPNA6, KRAS, KRT17, KRT18, KRT19, KRT7, KRT8, KRTAP2-3, KRTCAP2, LACTB2, LAGE3, LAMA4, LAMA5, LAMB1, LAMB2, LAMC1, LAMTOR4, LAP3, LAPTM4A, LAPTM4B, LARP1, LARP6, LARS1, LASP1, LAYN, LBH, LCN2, LDAF1, LDHA, LDHB, LEPROT, LGALS1, LGALS3, LHFPL6, LIF, LIMA1, LIMS1, LMAN1, LMNA, LMO4, LNPEP, LNPK, LONP2, LOXL1, LOXL2, LPIN2, LPP, LRIG1, LRP1, LRP10, LRP11, LRPPRC, LRRC17, LRRC59, LRRC75A, LRRFIP1, LSM3, LSR, LTBP1, LTBP2, LTBP4, LUM, LXN, LY6E, LY96, LYPD1, LYRM2, LYSMD2, MACF1, MAGEH1, MANF, MAP1B, MAP2K2, MAP2K3, MAP3K12, MAP3K13, MAP3K20, MAP4, MAP4K4, MAP7D1, MAPK1IP1L, MAPKAP1, MAPRE2, MARCKS, MARCKSL1, MAST4, MAX, MBD3, MBNL1, MBOAT7, MCAM, MCFD2, MCL1, MCRIP2, MDFIC, MDM4, MEF2A, MEF2D, MET, METAP2, METRN, METTL26, MEX3D, MFAP4, MFGE8, MFSD12, MGAT1, MGAT4B, MGLL, MGP, MGST1, MGST3, MIA3, MIB2, MICAL2, MICOS10, MIDN, MIEN1, MIER1, MIF, MIMS2, MKKS, MLLT1, MLLT3, MMADHC, MMP1, MMP14, MMP2, MOB1A, MORF4L1, MORN2, MORN4, MOSMO, MPC1, MPC2, MPG, MPHOSPH6, MPHOSPH9, MPLKIP, MPRIP, MPZL1, MRC2, MRFAP1, MRFAP1L1, MRPL1, MRPL14, MRPL17, MRPL19, MRPL20, MRPL28, MRPL33, MRPL34, MRPL37, MRPL52, MRPL57, MRPS12, MRPS21, MRPS28, MSANTD3, MSANTD4, MSC, MSI1, MSI2, MSL1, MSMO1, MSMP, MSN, MSRB2, MSRB3, MSX1, MT-ATP8, MT-CO2, MT-CO3, MT-ND1, MT-ND3, MT-ND4L, MT-ND5, MT-ND6, MT1A, MT1E, MT1X, MT2A, MTA2, MTDH, MTIF3, MTLN, MTRFR, MVB12A, MVP, MXD4, MXRA7, MXRA8, MYADM, MYH10, MYH9, MYL12A, MYL12B, MYL6, MYL9, MYLK, MYO10, MYO1B, MYO1C, MYOF, MZF1, MZT2A, MZT2B, N4BP2L2, NAA10, NAA20, NACC1, NAP1L1, NAPA, NASP, NAV1, NAXE, NBDY, NBEAL1, NBL1, NCAM1, NCOA7, NDRG1, NDRG4, NDUFA1, NDUFA11, NDUFA13, NDUFA3, NDUFA5, NDUFA7, NDUFB1, NDUFB10, NDUFB5, NDUFC2, NDUFS5, NDUFV3, NEBL, NECTIN2, NEDD4L, NEDD9, NEFL, NENF, NES, NEU1, NEXN, NF2, NFASC, NFATC3, NFE2L2, NFIA, NFIB, NFIC, NFIX, NFKBIA, NHERF1, NHERF2, NHP2, NIBAN2, NICOL1, NID1, NID2, NIP7, NIPA2, NLRP1, NME2, NME4, NMT1, NNAT, NNMT, NOP10, NOP53, NOSIP, NOTCH2, NOTCH3, NOVA1, NPM1, NPR1, NPTX1, NPTX2, NPY1R, NQO1, NR1H2, NR2F1, NR2F2, NR2F6, NR3C1, NR4A1, NRBP1, NRCAM, NREP, NRIP1, NRP1, NSA2, NSD3, NSF, NSG1, NT5DC2, NTPCR, NUB1, NUCB2, NUCKS1, NUCLEOLIN, NUDC, NUDT14, NUDT22, NUDT4, NUPR1, OAF, OCIAD2, OLFM1, OPTN, ORAI2, ORAI3, ORMDL2, OSBPL8, OSMR, OST4, OSTC, OSTF1, OTUD7B, P3H4, P4HA1, P4HTM, PA2G4, PABPC1, PABPC4, PAFAH1B1, PAFAH1B2, PAK2, PAK3, PALLD, PAPOLA, PAPSS1, PAQR7, PARVA, PBXIP1, PCBP1, PCBP2, PCBP3, PCDH9, PCLO, PCM1, PCMTD1, PCNX4, PCOLCE, PCOLCE2, PCSK1, PCSK1N, PCSK7, PDAP1, PDCD4, PDE4DIP, PDGFA, PDGFC, PDGFRA, PDGFRB, PDHB, PDIA4, PDLIM1, PDLIM2, PDLIM3, PDLIM4, PDLIM7, PDS5B, PEA15, PEAK1, PEAR1, PEBP1, PEG10, PEG3, PELO, PERP, PET100, PEX39, PEX5L, PFDN2, PFKFB2, PFKP, PFN1, PGAP4, PGD, PGK1, PGLS, PGM2L1, PGP, PHACTR4, PHB2, PHC2, PHF20, PHGDH, PHKG1, PHLDA2, PHLDB1, PIEZO1, PIEZO2, PIGM, PIGP, PIGX, PIH1D1, PIM3, PINK1, PIP4K2A, PITPNB, PITX1, PJA2, PKIB, PKM, PLAAT3, PLAAT4, PLAC9, PLAGL1, PLAT, PLAU, PLAUR, PLCG2, PLD3, PLEC, PLEKHA3, PLIN2, PLIN3, PLK2, PLOD1, PLOD2, PLPP2, PLPP3, PLPP5, PLRG1, PLS3, PLSCR4, PMAIP1, PMEPA1, PMVK, PNISR, PNMA8A, PNN, PNO1, PNRC2, PODXL, POFUT4, POGLUT3, POGZ, POLE3, POLE4, POLK, POLR2E, POLR2G, POLR2K, POLR2L, POLR3GL, POMC, POMP, PON2, POP7, POSTN, PPDPF, PPFIA1, PPFIA2, PPFIBP1, PPIA, PPIC, PPIG, PPM1G, PPM1L, PPP1CA, PPP1CB, PPP1CC, PPP1R10, PPP1R14A, PPP1R14B, PPP1R15A, PPP1R18, PPP1R3E, PPP1R7, PPP2R1A, PPP3CA, PPP3R1, PPP4C, PRDX1, PRDX4, PRDX6, PRELID1, PRKACA, PRKDC, PRL, PRNP, PROX1, PRPF40A, PRR13, PRRG3, PRRX1, PRSS23, PRUNE2, PRXL2A, PSD, PSD3, PSENEN, PSMA2, PSMA4, PSMA7, PSMB1, PSMB2, PSMB7, PSMC1, PSMC3, PSMC4, PSMD1, PSMD12, PSMD13, PSMD14, PSMD2, PSMD7, PSME1, PSME2, PTBP1, PTBP3, PTGR1, PTGR3, PTMA, PTMS, PTN, PTP4A2, PTP4A3, PTPA, PTPN12, PTPN14, PTPRE, PTPRF, PTPRN, PTPRN2, PTTG1IP, PTX3, PUM1, PXDN, PXN, PYCR2, QKI, R3HDM2, RAB10, RAB11A, RAB12, RAB13, RAB1A, RAB29, RAB31, RAB32, RAB34, RAB3B, RAB3C, RAB5C, RABGAP1L, RABL6, RAC1, RACK1, RAI14, RALA, RALY, RAN, RANBP1, RAP1A, RAP1B, RAP1GDS1, RAP2B, RAPH1, RARRES1, RARRES2, RASA4, RASD1, RASSF3, RASSF8, RB1CC1, RBBP5, RBFOX2, RBIS, RBM17, RBM3, RBM5, RBM6, RBM7, RBMS1, RBMX, RBP1, RBPMS, RCN1, RCN2, RCN3, RCOR3, RDH10, RECQL, REEP3, RER1, REST, RETREG1, REXO2, RFK, RFLNB, RGMB, RGS10, RGS16, RGS3, RGS4, RGS5, RHBDD2, RHEB, RHOA, RHOB, RHOBTB3, RHOC, RHOD, RHOQ, RIF1, RILPL2, RIN2, RIPOR2, RNASEH2C, RNASEK, RND3, RNF145, RNF152, RNF181, RNF187, RNF4, RNF7, RNH1, RNMT, RNPS1, ROBO1, ROCK2, ROMO1, RORA, RORB, RPAIN, RPL10, RPL10A, RPL11, RPL12, RPL13, RPL13A, RPL14, RPL15, RPL17, RPL18, RPL18A, RPL21, RPL22, RPL22L1, RPL23, RPL23A, RPL24, RPL26, RPL27, RPL27A, RPL28, RPL29, RPL3, RPL30, RPL31, RPL32, RPL34, RPL35, RPL35A, RPL36, RPL36A, RPL37, RPL37A, RPL38, RPL39, RPL4, RPL41, RPL5, RPL6, RPL7, RPL7A, RPL7L1, RPL8, RPL9, RPLP0, RPLP1, RPLP2, RPRD2, RPS10, RPS11, RPS12, RPS14, RPS15, RPS15A, RPS16, RPS17, RPS18, RPS19, RPS19BP1, RPS2, RPS20, RPS21, RPS23, RPS24, RPS25, RPS26, RPS27A, RPS27L, RPS28, RPS29, RPS3, RPS3A, RPS4X, RPS5, RPS6, RPS7, RPS8, RPS9, RPSA, RRAGD, RRAS, RRBP1, RSKR, RSL24D1, RSPRY1, RSU1, RTN4, RUNX1, RWDD1, S100A10, S100A11, S100A16, S100A2, S100A4, S100A6, S100A9, S1PR3, SACS, SAE1, SAMD11, SAMD4B, SAMD9, SAR1B, SARAF, SAT1, SAV1, SCAMP1, SCARB2, SCD, SCD5, SCG2, SCG3, SCG5, SCN1B, SCOC, SCRN1, SDC4, SDF2L1, SDF4, SEC11C, SEC14L1, SEC14L2, SEC24D, SEC31A, SEC61A1, SECISBP2, SEL1L, SELENOF, SELENOH, SELENOK, SELENOM, SELENOS, SELENOW, SEM1, SEMA5A, SENP5, SERBP1, SERF2, SERINC5, SERPINB1, SERPINB6, SERPINE1, SERPINE2, SERPINF1, SERPING1, SERPINH1, SERTAD1, SET, SEZ6L2, SF3B5, SF3B6, SFPQ, SFRP1, SFT2D2, SGIP1, SGK1, SGK3, SH3BGRL2, SH3BGRL3, SH3BP5, SH3D19, SH3GL1, SH3GLB1, SH3KBP1, SHISA5, SIGIRR, SIVA1, SKI, SKIC3, SKIL, SLC12A2, SLC16A3, SLC16A4, SLC17A5, SLC1A1, SLC1A5, SLC20A1, SLC22A17, SLC25A23, SLC25A24, SLC25A3, SLC25A39, SLC25A6, SLC29A1, SLC2A1, SLC2A3, SLC30A7, SLC33A1, SLC35A4, SLC35B2, SLC38A1, SLC38A2, SLC39A13, SLC39A4, SLC39A8, SLC41A2, SLC44A1, SLC48A1, SLC4A7, SLC52A2, SLC5A3, SLC75A1, SLC9D1, SLFN5, SLIT2, SLK, SLPI, SLU7, SMAD2, SMAD3, SMAD5, SMARCA5, SMARCE1, SMC3, SMIM10, SMIM19, SMIM20, SMIM22, SMIM29, SMIM3, SMURF2, SMYD4, SNAP25, SNRNP70, SNRPB, SNRPB2, SNRPC, SNRPD2, SNRPG, SNX10, SNX17, SNX27, SNX6, SNX9, SOCS2, SOCS5, SOD3, SON, SORBS2, SORL1, SOX4, SOX9, SP100, SPAG9, SPARC, SPATS2L, SPCS1, SPCS2, SPHK1, SPINT1, SPINT2, SPOCK2, SPRED1, SPRY1, SPRY2, SPTAN1, SPTBN1, SPTSSA, SQLE, SREK1IP1, SRGAP1, SRGN, SRM, SRP9, SRPRA, SRPRB, SRRM1, SRSF10, SRSF11, SRSF4, SRSF7, SRSF9, SSB, SSNA1, SSR1, SSR3, SSR4, SSU72, STARD4, STAT3, STAU1, STC1, STC2, STEAP2, STIP1, STK17A, STK17B, STUB1, STX2, STXBP1, SUCO, SULF1, SUMO2, SUMO3, SUPT16H, SURF1, SURF4, SUSD4, SV2A, SVIL, SYAP1, SYCE1L, SYDE1, SYMPK, SYNCRIP, SYNE2, SYNJ2, SYNPO2, SYP, SYT1, SYT11, SYT14, SYT17, SZRD1, TACC1, TACSTD2, TAF10, TAF13, TAF15, TAF9, TAGLN, TAGLN2, TAGLN3, TANK, TAOK1, TASOR2, TATDN1, TAX1BP3, TBC1D8B, TBL1X, TBX19, TBX2, TBX3, TCEA1, TCEAL2, TCEAL3, TCEAL9, TCF25, TCF4, TENT5A, TERF2IP, TES, TFAM, TFAP2C, TFDP1, TFE3, TFPI, TFPI2, TGFB1, TGFB1I1, TGFBI, TGFBR2, TGM2, TGOLN2, THAP5, THBS1, THBS2, THSD4, THUMPD1, THY1, TIMM13, TIMM17B, TIMM8B, TIMMDC1, TIMP1, TIMP2, TIMP3, TINAGL1, TIPARP, TKT, TLN1, TM4SF1, TM9SF3, TMA16, TMBIM1, TMBIM6, TMCO1, TMED3, TMED4, TMEM109, TMEM119, TMEM123, TMEM126B, TMEM130, TMEM134, TMEM14A, TMEM14C, TMEM158, TMEM165, TMEM176A, TMEM176B, TMEM178A, TMEM179, TMEM179B, TMEM190, TMEM200A, TMEM208, TMEM230, TMEM260, TMEM263, TMEM47, TMEM50A, TMEM70, TMF1, TMOD3, TMSB10, TMSB4X, TMX3, TMX4, TNC, TNFRSF10B, TNFRSF10D, TNFRSF11B, TNFRSF12A, TNFRSF1A, TNFRSF21, TNNT1, TNRC6A, TNRC6B, TNRC6C, TNS1, TNS3, TOLLIP, TOMM22, TOP1, TOR3A, TP53, TP53BP1, TP53I11, TPBG, TPD52, TPD52L1, TPI1, TPM1, TPM2, TPM3, TPM4, TPP1, TPT1, TRAM1, TRAM2, TRAPPC3, TRIB1, TRIM13, TRIM28, TRIM41, TRIO, TRIOBP, TRIP12, TRIP6, TRIR, TRMT112, TSGA10, TSLIG1, TSNAX, TSPAN1, TSPAN13, TSPAN14, TSPAN4, TSPAN5, TSPAN7, TSPAN9, TSPO, TSTD1, TTBK2, TTC3, TUBA1A, TUBA1B, TUBA1C, TUBB, TUBB2B, TUBB4B, TUBB6, TUBGCP2, TULP4, TUSC2, TUSC3, TWF1, TWF2, TWIST1, TXN, TXNDC17, TXNIP, TXNRD1, TYMP, UACA, UBA52, UBA6, UBB, UBC, UBE2A, UBE2B, UBE2E3, UBE2G2, UBE2L3, UBE2M, UBE2N, UBE2Q1, UBE2S, UBE3C, UCHL5, UGDH, UGP2, UHRF2, UNC13A, UNC5B, UPF2, UPP1, UQCC6, UQCRB, UQCRH, USP2, UTP11, UXS1, VAMP2, VAMP5, VAMP8, VASN, VASP, VCAN, VCL, VCP, VDAC1, VDAC2, VEGFA, VEGFB, VGF, VIM, VMO1, VPS13C, VPS28, VPS4A, VTI1B, WARS1, WASF2, WASHC1, WASL, WBP2, WDR1, WDR43, WFDC2, WIPI1, WLS, WNT5B, WSB1, WTAP, WWTR1, XRCC5, XXYLT1, YAP1, YBX1, YES1, YIF1B, YIPF2, YIPF5, YIPF6, YKT6, YPEL2, YTHDF2, YWHAB, YWHAH, YWHAQ, YWHAZ, ZBED11, ZBTB20, ZBTB25, ZBTB38, ZBTB7A, ZC3H15, ZCCHC17, ZDHHC2, ZDHHC21, ZEB1, ZEB2, ZFHX3, ZFHX4, ZFP36, ZFP36L1, ZFP36L2, ZFPM1, ZFX, ZHX3, ZMAT3, ZNF106, ZNF207, ZNF292, ZNF33A, ZNF358, ZNF385A, ZNF397, ZNF462, ZNF483, ZNF557, ZNF568, ZNF580, ZNF652, ZNF770, ZNF791, ZNF91, ZNFX1, ZNG1E, ZNHIT1, ZSCAN18, ZYX

Column: mmc4.xlsx-Supplement_Table_3-Table_S3_List_of_differentially_expressed_genes_DEGs_identified_in_the_10_distinct_cell_clusters
Genes (1666): A2M, ABCA1, ABCA13, ABCA8, ABCC9, ABCG2, ABHD17A, ABHD5, ACAP1, ACSL1, ACTA2, ACTB, ACTN1, ACTN4, ACTR2, ACTR3, ACVRL1, ADA2, ADAM15, ADAM28, ADAMTS1, ADAP2, ADCY3, ADCY4, ADD1, ADGRA2, ADGRE2, ADGRE5, ADGRF5, ADGRG1, ADGRL4, ADH1B, ADH1C, ADIRF, ADISSP, AEBP1, AGR2, AGR3, AGRN, AGT, AGTRAP, AHI1, AHNAK, AIF1, AKAP12, AKAP13, AKAP14, AKAP9, AKNA, AKR1C1, AKR1C3, ALCAM, ALDH1A1, ALDH2, ALDH3B1, ALOX15, ALOX5, ALOX5AP, ALPL, ANGPT2, ANGPTL4, ANGPTL7, ANKRD37, ANKRD44, ANKRD66, ANKUB1, ANO1, ANXA1, ANXA11, ANXA2, ANXA3, ANXA4, AOAH, AP1S2, APBB1IP, APLP2, APMAP, APOBEC3A, APOBEC3G, APOC1, APOE, APOLD1, APP, AQP1, AQP3, AQP5, AR, AREG, ARHGAP10, ARHGAP15, ARHGAP18, ARHGAP29, ARHGAP30, ARHGAP36, ARHGAP9, ARHGDIB, ARHGEF1, ARHGEF15, ARHGEF17, ARL15, ARL4A, ARL4C, ARL5B, ARMC3, ARPC1B, ARPC2, ARPC3, ARPC4, ARPC5, ARRB2, ASAH1, ASAP1, ASCL1, ASGR1, ASPN, ASPNAT, ATF3, ATF7IP2, ATM, ATP1A2, ATP1B1, ATP1B2, ATP1B3, ATP5IF1, ATP6V0E1, AXL, B2M, B3GNT7, BACH1, BASP1, BAZ1A, BBX, BCAM, BCL11B, BCL2A1, BEX1, BGN, BHLHE40, BID, BIN2, BLCAP, BLVRB, BMP2K, BMPR2, BPIFA1, BPIFB1, BST1, BST2, BTG1, BTG2, BTG3, BTN3A2, BTNL9, C11orf96, C11orf97, C12orf75, C14orf180, C16orf89, C19orf38, C1QA, C1QB, C1QC, C1QTNF1, C1R, C1S, C1orf122, C1orf162, C22orf15, C3, C3AR1, C5AR1, C6orf118, C7, C7orf57, C9orf72, CA12, CADM1, CALB1, CALCRL, CALD1, CALM1, CAMK2N1, CAP1, CAPG, CAPN13, CAPNS1, CAPS, CAPSL, CAPZA1, CARD16, CARS1, CARTPT, CASKIN2, CASP1, CASP4, CAST, CATSPERD, CAV1, CAV2, CAVIN1, CAVIN2, CAVIN3, CC2D2A, CCDC102B, CCDC146, CCDC17, CCDC170, CCDC33, CCDC50, CCDC69, CCDC78, CCDC85B, CCK, CCL2, CCL26, CCL3, CCL3L1, CCL4, CCL4L2, CCL5, CCN1, CCN2, CCND1, CCND2, CCND3, CCNL1, CD14, CD151, CD163, CD1D, CD2, CD24, CD247, CD27, CD300A, CD300E, CD302, CD34, CD36, CD37, CD3D, CD3E, CD3G, CD4, CD44, CD48, CD52, CD53, CD55, CD59, CD63, CD68, CD69, CD7, CD74, CD81, CD83, CD84, CD86, CD8A, CD8B, CD9, CD93, CD96, CD99, CDA, CDC37, CDC42EP3, CDC42SE2, CDH5, CDHR3, CDKN1A, CDS1, CEBPB, CELF2, CEMIP2, CEP126, CES1, CETN2, CFAP126, CFAP144, CFAP157, CFAP210, CFAP221, CFAP263, CFAP276, CFAP299, CFAP300, CFAP43, CFAP44, CFAP45, CFAP52, CFAP53, CFAP70, CFAP73, CFAP90, CFAP95, CFD, CFH, CFL1, CFLAR, CFP, CGA, CHGA, CHGB, CHI3L1, CHL1, CHMP1B, CHST9, CIB1, CIB2, CIBAR2, CIITA, CIMAP1B, CIMAP3, CIMIP1, CITED1, CITED2, CKB, CKLF, CLDN3, CLDN4, CLDN5, CLEC12A, CLEC14A, CLEC2B, CLEC2D, CLEC4A, CLEC4E, CLEC7A, CLIC1, CLIC4, CLIC6, CLINT1, CLU, CLXN, CMTM6, CNN2, CNN3, CNOT6L, CNPY3, COL14A1, COL15A1, COL18A1, COL1A1, COL1A2, COL25A1, COL3A1, COL4A1, COL4A2, COL6A1, COL6A2, COL8A1, COLEC11, CORO1A, COTL1, COX4I2, COXFA4, COXFA4L2, CP, CPE, CPM, CPPED1, CPVL, CRABP2, CREB5, CRELD2, CREM, CRIM1, CRIP2, CRISPLD2, CRYAB, CRYM, CSF1R, CSF2RA, CSF3R, CSPG4, CSPP1, CSRP1, CSRP2, CST3, CST7, CSTA, CTDSPL, CTNNA1, CTNNB1, CTSB, CTSC, CTSD, CTSH, CTSS, CTSW, CTSZ, CUTA, CXCL1, CXCL12, CXCL14, CXCL16, CXCL17, CXCL2, CXCL3, CXCL8, CXCR4, CYB5A, CYB5R1, CYB5R3, CYBA, CYBB, CYP1B1, CYP4B1, CYRIA, CYRIB, CYTIP, CYYR1, DAAM2, DAB2, DAPL1, DAW1, DAZAP2, DCN, DDIT3, DDIT4, DEGS2, DEPP1, DHRS3, DIPK2B, DIRAS3, DKK3, DKK4, DLC1, DLK1, DLL4, DMKN, DMXL2, DNAAF1, DNAAF4, DNAAF6, DNAH10, DNAH11, DNAH12, DNAH5, DNAH6, DNAH7, DNAH9, DNAI4, DNAI7, DNAJA4, DNALI1, DNASE1L3, DNPH1, DOCK2, DOCK4, DOCK6, DOCK8, DOCK9, DOK2, DPCD, DPYD, DRC1, DRC12, DRC2, DRC3, DRC9, DSP, DSTN, DTHD1, DUSP1, DUSP2, DUSP6, DYDC2, DYNC2H1, DYNLL1, DYNLRB2, DYNLT1, DYNLT4, DYNLT5, EBF1, ECE1, ECM1, ECM2, ECRG4, ECSCR, EDN1, EDN3, EDNRA, EDNRB, EEF1A1, EEF1B2, EEF1D, EFCAB10, EFHC1, EFHD1, EFHD2, EFNA1, EFNB2, EGFL7, EGR1, EGR2, EGR3, EHBP1L1, EHD2, EHD4, EHF, EIF3F, EIF3M, EIF4A2, ELAPOR1, ELF3, ELK3, EMCN, EMILIN1, EMILIN2, EMP1, EMP2, EMP3, ENG, ENKUR, ENTPD1, EPAS1, EPB41L2, EPCAM, EPHB4, EPHX1, EPS8, ERBB4, EREG, ERG, ERICH3, ESAM, ETS1, EVA1B, EVI2A, EVI2B, EVL, EXOC3L2, EXPH5, EZR, F10, F2R, F3, F8, FABP5, FABP6, FABP7, FAM107A, FAM107B, FAM110D, FAM162B, FAM167B, FAM216B, FAM229B, FAM3C, FAM3D, FAM81B, FANK1, FAT3, FAU, FBLIM1, FBLN1, FBXO2, FCER1G, FCGR1A, FCGR2A, FCGR3A, FCGRT, FCHO2, FCN1, FCN3, FERMT3, FGFR1, FGL2, FGR, FHAD1, FHL1, FHL2, FILIP1L, FKBP11, FKBP1A, FKBP2, FKBP5, FLNA, FLT1, FLT4, FMNL1, FMO2, FN1, FNBP1, FOLR2, FOS, FOSB, FOSL2, FOXA1, FOXC1, FOXJ1, FOXS1, FPR1, FRZB, FSCN1, FSTL1, FSTL5, FTH1, FTL, FXYD1, FXYD3, FXYD5, FXYD6, FYB1, FYN, FZD4, G0S2, GABRP, GADD45G, GAL, GALNT15, GALNT18, GAS6, GAS7, GASK1B, GATA2, GBP4, GCA, GCLM, GDF15, GDI2, GEM, GGT5, GH1, GIMAP1, GIMAP4, GIMAP6, GIMAP7, GIMAP8, GJA1, GJA4, GJC1, GLIPR1, GLIPR2, GLIS3, GLRX, GLUL, GMFG, GMPR, GNAI2, GNAS, GNB3, GNB4, GNG11, GNG5, GON7, GPC3, GPCPD1, GPIHBP1, GPM6B, GPNMB, GPR183, GPR34, GPRC5A, GPRC5C, GPSM3, GPX3, GRB10, GRB2, GRIA2, GRK2, GSN, GSTA1, GSTK1, GSTP1, GUCY1A1, GUCY1B1, GYPC, GZMA, GZMB, GZMH, GZMK, GZMM, H1-2, H2AC25, H2AC6, H2AJ, H2BC21, H3-3B, HACD4, HAMP, HARS1, HAVCR2, HBA1, HBA2, HBB, HBEGF, HCK, HCLS1, HCST, HDAC7, HECW2, HEG1, HERPUD1, HES1, HES4, HIGD1B, HIPK1, HLA-A, HLA-B, HLA-C, HLA-DMA, HLA-DMB, HLA-DPA1, HLA-DPB1, HLA-DQA1, HLA-DQA2, HLA-DQB1, HLA-DQB2, HLA-DRA, HLA-DRB1, HLA-DRB5, HLA-E, HLA-F, HMCN1, HMGB2, HMOX1, HOATZ, HOPX, HS3ST1, HSD17B11, HSP90AA1, HSP90AB1, HSP90B1, HSPA1A, HSPA1B, HSPG2, HTATSF1, HTRA1, HYAL2, HYDIN, ICAM2, ICAM3, ID1, ID2, ID3, ID4, IER2, IER3, IER5, IER5L, IFI16, IFI27, IFI30, IFI44L, IFITM1, IFITM2, IFITM3, IFNGR1, IFNGR2, IFT22, IFT25, IFT38, IFT54, IFT57, IGFBP2, IGFBP3, IGFBP4, IGFBP5, IGFBP6, IGFBP7, IGSF6, IK, IKZF1, IKZF3, IL10RA, IL17RA, IL18, IL1B, IL1R1, IL2RB, IL2RG, IL32, IL34, IL3RA, IL6ST, IL7R, INHBB, INSM1, INSR, IQGAP1, IQGAP2, IRAG1, IRAK3, IRF1, IRF8, IRS2, IRX3, ISG15, ISG20, ISYNA1, ITGA1, ITGA4, ITGA5, ITGA6, ITGA7, ITGAL, ITGAM, ITGAX, ITGB1, ITGB2, ITGB8, ITM2A, ITM2C, IVNS1ABP, JAG1, JAG2, JAM2, JAML, JCAD, JPH4, JUN, JUNB, KANK2, KANK3, KCNE3, KCNJ8, KCNK15, KCTD12, KDM6B, KDR, KIF1A, KIF21A, KIF22, KIF9, KLF10, KLF2, KLF4, KLF5, KLF6, KLHL23, KLRB1, KLRD1, KRT17, KRT18, KRT19, KRT7, KRT8, KYNU, LAIR1, LAMA2, LAMA4, LAMB2, LAPTM5, LAT, LAT2, LBH, LCK, LCN1, LCN2, LCP1, LCP2, LDB2, LDHA, LDHB, LDLRAD1, LEPROTL1, LFNG, LGALS1, LGALS2, LGALS3, LGALS9, LGMN, LHB, LHFPL6, LHX3, LIFR, LILRA5, LILRB1, LILRB2, LILRB3, LILRB4, LIMCH1, LIMD2, LIMS1, LIMS2, LIPA, LITAF, LMCD1, LMNA, LMO2, LMO3, LMO4, LMO7, LPAR6, LPP, LRATD1, LRP1, LRP11, LRRC10B, LRRC17, LRRC23, LRRC25, LRRC32, LRRC46, LRRC75A, LRRFIP1, LRRIQ1, LRRK2, LSP1, LST1, LTA4H, LTB, LTBP4, LTC4S, LUM, LUZP1, LY6E, LY6H, LY86, LY96, LYN, LYPD1, LYPD2, LYST, LYZ, MACF1, MAF, MAFB, MANF, MAP1B, MAP3K1, MAP3K19, MAP3K8, MAP4K4, MARCKS, MARCKSL1, MAT2A, MATK, MBD2, MBNL1, MBP, MCAM, MCF2L, MCL1, MDK, MEAF6, MEF2A, MEF2C, MEGF9, METRN, METRNL, METTL27, MFGE8, MFSD1, MGLL, MGP, MGST1, MGST2, MICOS10, MIDN, MIF, MIS18BP1, MLF1, MMRN2, MNDA, MNS1, MOB1A, MOB3A, MORN2, MORN5, MPEG1, MPZL2, MRC1, MRC2, MRFAP1, MRLN, MRPS31, MS4A4A, MS4A6A, MS4A7, MS4A8, MSLN, MSMB, MSN, MSR1, MSX1, MT-ATP8, MT-ND1, MT-ND2, MT-ND3, MT-ND4L, MT-ND5, MT1X, MT2A, MUC1, MUC15, MUC16, MUC4, MUC5AC, MUC5B, MX2, MXD1, MXRA7, MXRA8, MYADM, MYBPHL, MYC, MYCT1, MYD88, MYH11, MYH9, MYL12A, MYL6, MYL9, MYLK, MYO1B, MYO1F, MYO1G, MYO9B, MZT2B, NAAA, NABP1, NAIP, NAMPT, NBL1, NCF1, NCF2, NCKAP1L, NCOA4, NCOR2, NDRG1, NDRG2, NDUFB8, NEB, NEDD9, NEFM, NEK5, NES, NET1, NEURL1B, NEUROD1, NFIB, NFIX, NFKBIA, NFKBID, NFKBIZ, NHERF1, NHERF2, NIBAN1, NID1, NKG7, NKX2-1, NLRP1, NLRP3, NMB, NME1, NME5, NNAT, NOSTRIN, NOTCH1, NOTCH3, NOTCH4, NPC2, NQO1, NR2F1, NR2F2, NR4A1, NR4A2, NR4A3, NRGN, NRP1, NRP2, NRXN1, NSG1, NT5DC2, NTRK2, NUAK1, NUCB2, NUDC, NUP214, NUPR1, NWD1, OAF, OAZ1, ODF2L, OLR1, OMG, OSCP1, OTUD1, P2RY13, PABPC1, PACSIN2, PALMD, PARP14, PARP8, PARVG, PCDH12, PCDH17, PCDH9, PCOLCE, PCP4L1, PCSK1, PCSK1N, PDE4B, PDE4DIP, PDGFB, PDGFD, PDGFRB, PDIA3, PDK4, PDLIM1, PDLIM2, PDLIM4, PDLIM7, PEBP1, PECAM1, PEG10, PERP, PFN1, PGAM2, PGF, PGLS, PHACTR1, PHLDA1, PICALM, PIERCE1, PIEZO1, PIGR, PIK3AP1, PIK3C2A, PIK3R1, PIK3R3, PILRA, PINK1, PIP4K2A, PITX1, PLAAT4, PLAC8, PLAC9, PLAT, PLAU, PLAUR, PLBD1, PLCE1, PLD3, PLD4, PLEC, PLEK, PLEKHO1, PLEKHS1, PLIN2, PLPP1, PLPP2, PLPP3, PLPP5, PLS3, PLVAP, PLXDC1, PLXDC2, PLXNA2, PLXND1, PMAIP1, PMEPA1, PMP22, PODXL, POLE4, POMC, POSTN, POU2AF1, POU2F2, PPFIBP1, PPIF, PPIL6, PPP1CA, PPP1R14A, PPP1R15A, PPP1R18, PPP1R42, PPP2R5C, PPT1, PRAM1, PRCP, PRDX1, PRDX2, PRDX4, PRDX5, PRELID1, PRELP, PREX1, PREX2, PRF1, PRKCB, PRKCH, PRKG1, PRL, PROCR, PRR29, PRRG4, PRSS23, PRXL2A, PSAP, PSCA, PSENEN, PSMB8, PSMB9, PSME1, PTGS2, PTH1R, PTMA, PTP4A3, PTPN22, PTPN6, PTPN7, PTPRB, PTPRC, PTPRE, PTPRF, PTPRG, PTPRM, PTTG1, PTTG1IP, PYCARD, PYHIN1, QKI, QPCT, RAB11FIP1, RAB13, RAB31, RAB32, RAB34, RAB3B, RAC2, RACK1, RAI14, RALGAPA2, RAMP1, RAMP2, RAMP3, RAP1B, RAPGEF1, RAPGEF5, RARRES1, RARRES2, RASD1, RASGEF1B, RASGRP1, RASGRP3, RASIP1, RASSF2, RASSF3, RBM47, RBMS3, RBP1, RBP4, RBP7, RBPMS, RCSD1, RDX, REL, RERGL, RESF1, RFLNB, RFX3, RGCC, RGS1, RGS10, RGS16, RGS18, RGS19, RGS2, RGS22, RGS3, RGS4, RGS5, RHOB, RHOBTB3, RHOC, RHOG, RHOH, RILPL2, RIPOR3, RNASE1, RNASE6, RNASET2, RNF130, RNF144B, RNF149, RNF152, RNF187, RNF213, ROBO4, ROPN1L, RORA, RORB, RP1, RPGR, RPL10, RPL10A, RPL11, RPL12, RPL13, RPL13A, RPL14, RPL18, RPL18A, RPL19, RPL21, RPL23, RPL23A, RPL26, RPL27, RPL27A, RPL28, RPL29, RPL30, RPL31, RPL32, RPL34, RPL35, RPL36, RPL36A, RPL37, RPL37A, RPL38, RPL39, RPL41, RPLP0, RPLP1, RPLP2, RPS10, RPS11, RPS12, RPS13, RPS14, RPS15A, RPS16, RPS18, RPS19, RPS2, RPS21, RPS24, RPS25, RPS27, RPS27A, RPS28, RPS29, RPS3, RPS3A, RPS5, RPS7, RPS8, RPS9, RPSA, RRAD, RRAS, RSPH1, RSPH4A, RSPH9, RTN1, RUNX1, RUNX1T1, RUNX3, RUVBL1, RXRA, S100A1, S100A10, S100A11, S100A12, S100A13, S100A16, S100A2, S100A4, S100A6, S100A8, S100A9, S100B, S100P, S1PR1, S1PR3, SAMHD1, SAMSN1, SAT1, SAXO2, SCG2, SCG5, SCGB1A1, SCGB2A1, SCGB3A1, SCGN, SCNN1A, SDC4, SDCBP, SEC11C, SEC14L1, SELENBP1, SELENOK, SELENOP, SELL, SELPLG, SEMA3G, SERP1, SERPINA1, SERPINB1, SERPINB3, SERPING1, SERPINH1, SERTM1, SGIP1, SGK1, SH2B3, SH3BGRL3, SH3BP2, SH3BP5, SHANK3, SHE, SIGLEC10, SIX3, SKAP1, SKAP2, SLA, SLC11A1, SLC1A3, SLC25A25, SLC25A37, SLC25A5, SLC25A6, SLC27A2, SLC2A3, SLC40A1, SLC44A2, SLC44A4, SLC6A14, SLC7A7, SLCO2A1, SLCO2B1, SLFN5, SLIT3, SLPI, SMAD6, SMAP2, SMCHD1, SMIM22, SMIM3, SMOC2, SMS, SNCA, SNCG, SNRK, SNRPN, SNTN, SNX10, SOCS1, SOCS3, SOD2, SOD3, SORD, SOX17, SOX18, SOX2, SOX4, SOX9, SP100, SP110, SPA17, SPAG1, SPAG16, SPAG17, SPAG6, SPARC, SPARCL1, SPATA17, SPATA18, SPATS2L, SPCS1, SPEF2, SPI1, SPINT2, SPMIP6, SPRY1, SPRY4, SPTAN1, SPTBN1, SRGN, SRI, SRSF7, SSC5D, SSR2, SSR4, SSX2IP, ST3GAL5, ST3GAL6, ST6GALNAC1, STAB1, STC1, STEAP4, STK10, STK17A, STK17B, STK4, STMN1, STMND1, STOM, STOML3, STX11, STXBP2, SULF2, SUN2, SWAP70, SYK, SYNM, SYNPO, SYNPO2, SYT1, TACC1, TACSTD2, TAGAP, TAGLN, TAGLN2, TAGLN3, TALDO1, TAMALIN, TASL, TBC1D10C, TBX2, TBX3, TBXAS1, TCEAL2, TCF15, TCF4, TCIM, TCIRG1, TDRD9, TEK, TEKT1, TEKT2, TESC, TEX26, TFF3, TFPI, TGFB1, TGFB1I1, TGFBI, TGFBR2, TGFBR3L, TGM2, THBD, THBS1, THEMIS2, THY1, TIE1, TIMP1, TIMP3, TINAGL1, TKT, TLR4, TM4SF1, TM4SF18, TMC5, TMED3, TMEM123, TMEM170B, TMEM176A, TMEM176B, TMEM190, TMEM204, TMEM213, TMEM231, TMEM232, TMEM47, TMEM59, TMEM88, TMIGD3, TMSB10, TMSB4X, TNF, TNFAIP2, TNFAIP3, TNFAIP8, TNFRSF14, TNFRSF1A, TNFRSF1B, TNFRSF4, TNFSF10, TNFSF13B, TNS1, TNS2, TOMM7, TPM1, TPM2, TPM3, TPM4, TPPP3, TPT1, TRA2B, TRAF3IP3, TREM1, TREM2, TRIM38, TRIP13, TSC2, TSC22D3, TSPAN1, TSPAN14, TSPAN18, TSPAN19, TSPAN6, TSPO, TSPYL2, TTC3, TTYH1, TUBA1B, TUBA4A, TUBA4B, TUBB4B, TXN, TXNIP, TYMP, TYROBP, UACA, UBA52, UBALD2, UBE2H, UBXN10, UCP2, UFC1, UGT2A1, UNC5B, UNC93B1, UQCC5, USP15, USP3, UTRN, VAMP5, VAMP8, VASN, VASP, VCAN, VCL, VEGFC, VGF, VIM, VMO1, VMP1, VSIG4, VSIR, VWA1, VWA3B, VWF, WARS1, WAS, WASF2, WDR38, WDR54, WFDC2, WIF1, WIPF1, WNT6, WSB1, WWTR1, XAF1, XBP1, YBX1, ZBBX, ZBTB20, ZEB1, ZEB2, ZFP36L1, ZFP36L2, ZG16B, ZMYND10, ZNF331, ZYX
